Gene lists read by software from the paper's tables and supplementary files (Rummagene). Names were converted to human gene symbols, whatever the organism studied; row order is not kept.

Genes (27): HNF4A HNF4G NR0B1 NR0B2 NR1D1 NR1D2 NR1H2 NR1H3 NR1H4 NR1I2 NR1I3 NR2C1 PPARA PPARD PPARG RARA RARB RARG RORA RORB RORC RXRA RXRB RXRG THRA THRB VDR
Column: IJC-158-775-s001.pdf-0-Nuclear_Receptor_Name

Genes (20): AR ESR1 ESR2 ESRRA ESRRB ESRRG NR2E1 NR2E3 NR2F1 NR2F2 NR2F6 NR3C1 NR3C2 NR4A1 NR4A2 NR4A3 NR5A1 NR5A2 NR6A1 PGR
Column: IJC-158-775-s001.pdf-1-NR2C2

Paper: PMC12670342
